Paper: PMC10804163
Gene lists read by software from the paper's tables and supplementary files (Rummagene). Names were converted to human gene symbols, whatever the organism studied; row order is not kept.

Column: EHF2-11-209.nxml-Table_2-CAD_vs_no_CAD_no_MI
Genes (18): TNFSF11, CCL23, MMP9, HAVCR1, TNFRSF9, GAN, IGFBP2, SPP1, IL7, ADAMTS13, TREML2, PLAT, MB, PCSK9, CASP3, OSM, PECAM1, CCL2

Column: EHF2-11-209.nxml-Table_2-Unnamed_4
Genes (18): PCSK9, VWF, TNFRSF11B, AGRP, ACE2, HAVCR1, HAO1, CXCL8, PLAT, LGALS4, CTSD, GRN, CCL16, ADA, IGFBP7, TNFRSF10A, MMP12, GDF15

Column: EHF2-11-209-s001.docx-0-Protein
Genes (224): CCL20, PON3, EPCAM, CPA1, HSPG2, PRELP, HAVCR1, IGFBP7, COL1A1, OSM, LEP, CCL23, VEGFD, SLAMF1, MMP7, ALCAM, CCL3, TNFSF14, CXCL6, MPO, FGF21, TGM2, MMP10, CCL15, DNER, S100A12, CD4, SORT1, CXCL9, ADM, OLR1, PLAUR, IL5, CD40, RETN, TSLP, IL18, TNF, GP6, SELP, IL6R, SCGB3A2, FGF23, CDCP1, CX3CL1, TNFRSF10A, GLO1, MEPE, PECAM1, AXL, CCL11, CCL24, NRTN, STK4, TNFRSF10B, CD163, SPON2, CSF1, PCSK9, IL17D, REN, TEK, IDUA, PIGR, SELE, GDNF, VEGFA, CCL25, STAMBP, IL16, TNFRSF1B, IL15RA, ANPEP, GDF2, IL33, FABP4, CD84, IGFBP1, IL2, ADA, TIMP4, CD6, IL2RA, CD93, XCL1, CHI3L1, IL2RB, EGFR, PRTN3, SPON1, LIFR, ACE2, CASP8, CTRC, CD244, SRC, IL13, TNFRSF9, TNFRSF11A, CPB1, IL17RA, SULT1A1, CCL28, IKBKG, IL10RA, HAO1, MMP2, IGFBP2, DECR1, FABP2, LGALS4, TNFSF11, CASP3, CNTN1, TREML2, IL18BP, VWF, SERPINA12, ITGB2, CA5A, KLK6, BMP6, GRN, ARTN, SIRPA, ADAMTS13, MMP9, CTSL, TNFRSF10C, SELPLG, CXCL10, CXCL8, RARRES2, SPP1, CCL16, MARCO, CXCL5, VSIG2, DCN, IL6, DKK1, AZU1, BOC, F11R, TNFSF13B, TFPI, LIF, FGF19, CST5, IL22RA1, SOD2, LTA, NOTCH3, IL20RA, TNFSF12, MERTK, PGLYRP1, MMP12, THPO, EPHB4, IL17A, CCL17, PAPPA, AXIN1, IL17C, CCL2, CTSZ, CD8A, IL7, DLK1, IL36R, CCL19, CSTB, HBEGF, TFF3, IL27, MMP1, SLAMF7, PI3, IL24, TNFSF10, TNFRSF14, PTX3, PRSS8, CCL4, MB, MMP3, IL10RB, TNFRSF1A, TNFRSF11B, IL20, AMBP, IL4, CTSD, LPL, FGF5, CDH5, SIRT2, IL10, IL4R, CXCL1, CEACAM8, CD40LG, FLT3LG, ICAM2, AGRP, PARP1, PLAT, TNFRSF13B, IL18R1, CHIT1, ITGB1BP2, PDCD1LG2, PRSS27, CD274, LTBR, PGF, CD5, TF, CXCL16, KITLG, THBS2, HGF, CCL7

Column: EHF2-11-209-s001.docx-2-Protein
Genes (225): GLO1, LIF, VEGFA, CTSD, COL1A1, IL10RB, CCL4, TNFSF11, PDCD1LG2, CCL16, MPO, CHI3L1, CCL11, TNFSF14, PRSS27, IL27, CXCL1, VSIG2, SORT1, CD8A, CD5, CPB1, AMBP, PTX3, IL12B, LGALS4, XCL1, AXIN1, TNFRSF10B, CCL23, FGF19, IL4R, CPA1, SPP1, IL2RB, DKK1, AZU1, CDCP1, CHIT1, CXCL6, THBS2, IL10, TNFSF12, MERTK, VEGFD, PGF, HGF, FABP2, REN, LIFR, FGF21, SPON1, PLAT, PCSK9, MMP9, PGLYRP1, SIRPA, PLAUR, CXCL11, IL2, IL36R, IL4, DCN, ADAMTS13, ICAM2, RARRES2, CASP8, CCL7, IL17C, MMP7, MMP12, PAPPA, STK4, HBEGF, SELE, FABP4, CXCL9, MARCO, IGFBP2, TSLP, HAVCR1, IKBKG, CCL15, PIGR, DECR1, LGALS3, TNFRSF1A, IGFBP1, IL33, IL16, ADA, CCL24, TNFRSF11B, IL6, TNFRSF1B, TFPI, LTA, OLR1, KITLG, NRTN, CXCL10, TNFRSF9, CD40, MMP2, CD40LG, CA5A, CCL28, AXL, TNFSF10, SRC, NOTCH3, MB, THPO, MMP1, TNF, IL22RA1, PECAM1, FAS, SCGB3A2, SPON2, CXCL16, PRELP, LEP, CCL2, CST5, TNFSF13B, CD6, CEACAM8, SULT1A1, BOC, CNTN1, IL18BP, CCL20, TREML2, GP6, TF, TNFRSF14, CCL17, GDF15, GDNF, SELPLG, CD244, KLK6, CD163, ACE2, TEK, ITGB2, HAO1, CSTB, PARP1, IL15RA, CXCL8, CCL25, IL20RA, IL20, FLT3LG, IL10RA, CX3CL1, SERPINA12, TNFRSF13B, STAMBP, IL17A, MEPE, IL6R, IL17D, TNFRSF10A, CXCL5, ALCAM, TFF3, EPCAM, MMP3, EGFR, RETN, TIMP4, SIRT2, SLAMF1, IL2RA, EPHB4, TGM2, DNER, CD84, IGFBP7, IDUA, ADM, GDF2, TNFRSF11A, FGF23, CASP3, CD4, IL7, CDH5, HSPG2, CSF1, PON3, CTRC, MMP10, ANPEP, LPL, OSM, CTSZ, IL24, IL17RA, S100A12, SOD2, VWF, BMP6, IL18, CD93, ITGB1BP2, CTSL, PI3, IL13, PRTN3, SLAMF7, F11R, AGRP, DLK1, GRN, CCL19, SELP, IL5, ARTN, CD274, IL18R1, PRSS8

Column: EHF2-11-209-s001.docx-3-Protein
Genes (225): F11R, CCL20, CNTN1, HAO1, PGF, FAS, PLAT, SELE, OLR1, ITGB1BP2, STAMBP, SPP1, GP6, ADA, AZU1, CCL28, TNFRSF11A, EGFR, DKK1, HGF, IL10, AXL, TSLP, SIRT2, IL7, PLAUR, TNFSF12, TNFSF13B, ARTN, IL18R1, IL2RB, TEK, SLAMF1, CD163, STK4, ADAMTS13, CD274, CXCL10, CXCL8, CCL11, XCL1, TF, IGFBP1, CCL4, SIRPA, PDCD1LG2, DECR1, TGM2, MAGEH1, PIGR, GDF2, TNFRSF10C, VWF, CCL7, PRELP, CD93, CA5A, LTA, VEGFA, IL24, PRSS8, CTRC, GLO1, LTBR, FGF21, CPA1, MMP7, CTSD, MMP10, TNFRSF9, CCL15, CXCL5, LIF, IL36R, SULT1A1, TREML2, HAVCR1, TNFSF11, CPB1, BMP6, LGALS4, IL17C, IGFBP7, CD40LG, IL17A, IL4, ALCAM, TFPI, CTSZ, THBS2, AXIN1, IL10RB, KITLG, SOD2, LEP, IL16, CASP3, CSTB, PAPPA, CCL3, PTX3, MEPE, MMP12, CST5, CCL2, REN, CHIT1, MPO, TNFRSF10B, PARP1, SELPLG, TNF, AMBP, RARRES2, IL6, TNFRSF14, IL20, CD6, HSPG2, TNFSF10, ANPEP, AGRP, IL2RA, MMP9, SELP, CXCL9, FGF23, DNER, PCSK9, SRC, IL22RA1, IL20RA, SPON2, TIMP4, MMP2, TNFSF14, IGFBP2, TNFRSF1B, PI3, ITGB2, CD5, CEACAM8, SLAMF7, CDCP1, PON3, ICAM2, TFF3, PRSS27, IDUA, CTSL, CCL19, NOTCH3, CXCL11, GDNF, IL17RA, TNFRSF1A, SCGB3A2, LPL, CHI3L1, CXCL6, S100A12, VSIG2, ACE2, PRTN3, MMP1, SERPINA12, CASP8, GRN, FLT3LG, CCL16, IL17D, IL18, CD84, FABP4, IL33, CDH5, TNFRSF10A, PECAM1, TNFRSF11B, MARCO, MERTK, IL5, CD40, IL6R, MMP3, CXCL16, BOC, KLK6, IL2, CX3CL1, OSM, EPCAM, TNFRSF13B, FGF5, SPON1, COL1A1, IL27, DLK1, SORT1, CCL23, CD8A, IKBKG, IL18BP, MB, CCL25, CCL17, CCL24, RETN, CSF1, CD4, NRTN, ADM, CD244, IL4R, THPO, IL13, HBEGF, IL12B, IL15RA, EPHB4, DCN, VEGFD, FGF19, FABP2, IL10RA

Column: EHF2-11-209-s001.docx-4-Protein
Genes (223): MMP2, CNTN1, MEPE, FGF19, IL17RA, CCL2, TNFRSF9, TNFRSF10C, TREML2, LTA, CXCL5, LIF, SIRPA, IL36R, CD244, FAS, IL7, CCL7, LPL, MB, GP6, THBS2, PECAM1, IL2, CSF1, LEP, NOTCH3, TNFRSF14, PTX3, PLAT, MMP10, PAPPA, VWF, GDNF, MAGEH1, CXCL16, IL16, ICAM2, IL18R1, STAMBP, TNFRSF10B, SERPINA12, SELP, TIMP4, FGF21, MPO, CST5, CCL11, CD4, TNFRSF1B, CXCL10, CEACAM8, CXCL9, IL17A, IDUA, MMP7, CDCP1, MARCO, PRELP, KITLG, CPA1, TFPI, SPON2, TGM2, TNFRSF1A, IL10, CXCL1, GDF2, S100A12, LTBR, MMP3, TNFRSF11A, ALCAM, TNFSF12, VEGFA, CD40, PIGR, VSIG2, VEGFD, SIRT2, SOD2, LIFR, TNFRSF11B, IL22RA1, AXL, FGF5, MMP9, ARTN, DCN, FLT3LG, AXIN1, ADM, MMP1, SPON1, LGALS4, IL5, ANPEP, OLR1, CTSD, CD8A, CCL19, TNFSF11, CSTB, CASP8, NRTN, AZU1, IGFBP7, IKBKG, CCL17, EPCAM, SELE, CCL20, CCL25, PI3, CD274, CD163, IL15RA, CX3CL1, CTSZ, CA5A, CCL3, CCL15, PON3, DECR1, PARP1, SRC, IL2RA, AGRP, HBEGF, PRSS27, BMP6, SPP1, PDCD1LG2, IL20, TEK, DLK1, XCL1, IL18BP, EPHB4, TNFRSF10A, IL10RB, IL20RA, CDH5, IL17C, IL2RB, CCL28, PRTN3, CPB1, TNFSF10, TNFSF14, SORT1, GLO1, ADA, CD5, DKK1, ITGB2, CCL16, IL13, TNF, TFF3, HGF, COL1A1, HSPG2, CD6, BOC, SLAMF7, IL10RA, SELPLG, CXCL11, IL18, CCL23, FGF23, HAVCR1, STK4, CXCL8, HAO1, CASP3, PRSS8, RETN, IL27, SLAMF1, TNFSF13B, ACE2, IL24, PGLYRP1, TNFRSF13B, IL6, IL17D, PGF, IL33, ITGB1BP2, CHI3L1, RARRES2, CHIT1, IL4, CTSL, FABP4, REN, FABP2, THPO, CD84, PCSK9, CCL4, AMBP, CTRC, OSM, IL4R, CD40LG, SULT1A1, IL12B, IGFBP1, TSLP, MERTK, MMP12, F11R, PLAUR, KLK6, DNER, CD93, GRN, CXCL6, ADAMTS13, IL6R

Column: EHF2-11-209-s001.docx-5-Protein
Genes (227): HAVCR1, PRSS8, PRTN3, IL6R, AXL, TNFRSF10C, OSM, TNFRSF11B, CTSD, VSIG2, SPON1, TNFRSF1A, IL2RB, TFF3, CXCL16, LIF, CXCL1, XCL1, LTBR, TNFSF11, IGFBP2, CCL3, AZU1, PRELP, FABP2, CDCP1, RETN, EPCAM, VEGFA, SORT1, TIMP4, CSF1, TNFRSF10A, IL33, IDUA, IL2, CXCL5, TSLP, REN, THBS2, CTRC, TNFRSF11A, FGF21, RARRES2, PARP1, GP6, DNER, CD8A, CXCL6, ACE2, CASP8, IL5, FGF5, FLT3LG, TF, PGF, MERTK, GDNF, CCL17, IL22RA1, IGFBP7, TGM2, ARTN, CXCL8, PAPPA, CXCL10, SULT1A1, SCGB3A2, LEP, EPHB4, TNFRSF14, IL13, MARCO, TNFRSF10B, TREML2, FGF23, CD40LG, DKK1, HGF, SOD2, CD6, SELPLG, VWF, CEACAM8, IL18, CD84, CD93, CDH5, PDCD1LG2, ITGB2, IL15RA, FGF19, THPO, IL17D, CHIT1, MMP7, SERPINA12, CNTN1, BOC, CD244, IKBKG, TNFRSF9, TNFSF14, CCL7, IL24, LGALS4, DECR1, IL7, PON3, IL36R, GRN, MMP2, KITLG, SELP, IL17C, COL1A1, IL16, TEK, PCSK9, TNFSF12, ADM, TFPI, IL10, LTA, CD4, CA5A, HSPG2, SIRT2, CPA1, GDF2, OLR1, IL18BP, CCL19, CCL16, PIGR, CD274, TNFSF13B, DCN, AXIN1, PECAM1, PGLYRP1, PLAT, CCL25, FABP4, SPON2, TNF, IL20, MB, IL6, SPP1, IL4, AMBP, CXCL11, ADAMTS13, MMP10, IL20RA, F11R, CTSZ, CD40, PTX3, CCL24, HAO1, IL12B, IL10RB, CPB1, CX3CL1, MMP3, ANPEP, SLAMF1, NRTN, MMP1, IL18R1, NOTCH3, CASP3, IL2RA, BMP6, CSTB, GLO1, IL10RA, SELE, IL4R, EGFR, TNFRSF13B, CCL23, KLK6, TNFSF10, AGRP, MMP9, CCL20, PLAUR, CD5, SIRPA, SLAMF7, HBEGF, LIFR, PRSS27, IGFBP1, MPO, DLK1, FAS, STAMBP, CHI3L1, CCL2, VEGFD, CCL15, SRC, CCL28, IL17A, ICAM2, CTSL, LPL, ADA, S100A12, TNFRSF1B, CCL11, CCL4, CST5, MEPE, PI3, CXCL9, ALCAM, CD163, STK4, IL17RA, IL27, ITGB1BP2, MMP12

Column: EHF2-11-209-s001.docx-6-Protein; EHF2-11-209-s001.docx-7-Protein; EHF2-11-209-s001.docx-8-Protein
Genes (228): PLAUR, AGRP, PGLYRP1, TREML2, MPO, CCL7, CD84, MMP12, OSM, VWF, TNFSF14, AMBP, SIRT2, IL27, LTA, CXCL8, TNF, IL22RA1, TSLP, SORT1, ANPEP, CCL17, LEP, CXCL16, CTSZ, IL20, MEPE, CST5, SERPINA12, SCGB3A2, HAO1, SLAMF7, TGM2, CD40LG, ICAM2, FABP4, IGFBP7, DECR1, MB, CA5A, PTX3, IL13, FGF21, CHIT1, IL10RB, IL16, CD8A, RARRES2, VSIG2, PON3, CD163, AXL, CXCL5, CX3CL1, TF, CSTB, PLAT, IGFBP2, IL15RA, DCN, CCL19, RETN, MMP10, SIRPA, IL17D, FLT3LG, SLAMF1, CHI3L1, KITLG, THBS2, TEK, PDCD1LG2, CASP3, SPON2, IL33, CCL28, LPL, EPCAM, PI3, F11R, FGF5, IL4R, BMP6, CDCP1, TNFRSF1B, CTSL, CNTN1, TFPI, SELPLG, IL6, OLR1, PECAM1, PGF, GDNF, SULT1A1, CCL24, MMP7, IL10, TIMP4, TNFSF11, CXCL9, CTRC, AXIN1, IL17RA, IL36R, IL17C, IL2RA, GDF2, DNER, IL18BP, XCL1, HSPG2, EPHB4, NPPB, MMP2, IGFBP1, REN, LTBR, CPB1, ITGB1BP2, CD93, CD4, TNFSF12, GP6, CXCL6, S100A12, LIF, TNFRSF10C, ADAMTS13, FAS, SELP, LIFR, PARP1, VEGFD, TNFRSF10A, PRELP, PAPPA, TNFRSF14, NOTCH3, SOD2, CXCL10, IL5, EGFR, TNFRSF10B, HBEGF, NRTN, CXCL11, IL20RA, TNFRSF11B, CD6, PRSS27, CD274, STAMBP, COL1A1, MMP1, KLK6, ARTN, MERTK, MARCO, STK4, CTSD, CCL3, IKBKG, IL18R1, SPP1, TNFSF13B, TNFRSF9, IL18, CXCL1, CCL20, TNFRSF1A, IL6R, CSF1, CPA1, DLK1, ADM, CEACAM8, TNFSF10, ITGB2, CCL16, CCL23, VEGFA, CD5, FABP2, CASP8, IL2RB, SRC, IL10RA, BOC, CCL25, ACE2, THPO, IL7, IL12B, ADA, LGALS4, CD40, DKK1, CCL4, CDH5, AZU1, PCSK9, FGF19, IL17A, MMP9, HGF, IL24, MMP3, TNFRSF11A, CCL2, SELE, CCL11, HAVCR1, GRN, PRTN3, PRSS8, FGF23, CCL15, PIGR, TNFRSF13B, SPON1, IL2, IL4, GLO1, IDUA, TFF3, CD244, ALCAM

Column: EHF2-11-209-s001.docx-9-Unnamed_0
Genes (9): MMP7, CD8A, LGALS4, IL5, GRN, MMP1, PGLYRP1, TNFSF11, CST5
